Paper: PMC9421078
Source: Rummagene, which extracts columns of genes from supplementary tables. Genes are given as human symbols even where the study used another organism, and not in the table's order.

Column: Table1.XLSX-Sheet1-ID
Caption: Click here for additional data file
Genes (62): GZMA, CASP1, ELANE, GSDMC, BAK1, GZMB, GSDMA, IL6, RIPK1, NR2C2, CHMP4C, CHMP4B, CASP8, PRKACA, IRF1, MLKL, CYCS, CASP6, TLR4, TRAF2, BAX, CXCL1, CHMP3, SCAF11, CHMP7, TLR3, CASP3, NOD1, CHMP2A, CHMP2B, NOD2, CHMP4A, PGAM5, ZBP1, USP22, NLRC4, TP53, NLRP3, IL18, AIM2, TP63, PJVK, ALDH2, IL1B, HMGB1, TNF, TIRAP, IL1A, NDRG2, NLRP7, CASP4, GSDMD, IRF2, GSDMB, CASP5, GSDME, CASP9, NLRP6, PYCARD, NLRP2, CHMP6, GPX4
